Paper: PMC12562590
Source: Rummagene, which extracts columns of genes from supplementary tables. Genes are given as human symbols even where the study used another organism, and not in the table's order.

Column: curroncol-32-00583.nxml-Table_1-Chemokine_Receptor
Genes (6): CCR5, CX3CR1, CXCR2, CXCR3, CXCR4, CXCR6
